Paper: PMC7851841
Gene lists read by software from the paper's tables and supplementary files (Rummagene). Names were converted to human gene symbols, whatever the organism studied; row order is not kept.

Column: main.nxml--Antibody_against
Caption: Panel B. (CXCR4 +, CD56+ and CD29+) + CAV1+ and -CD31CD34CD45CD56CD29CXCR4 BiotinCAV1Secondary AntibodyCXCR4 Streptavidin
Genes (6): CAV1 CD34 ITGB1 NCAM1 PECAM1 PTPRC
